Gene lists read by software from the paper's tables and supplementary files (Rummagene). Names were converted to human gene symbols, whatever the organism studied; row order is not kept.

Genes (5): ARTN, CXCL10, CXCL6, IL10, NGF
Column: medi-104-e44636.nxml-Table_1-Symbol

Paper: PMC12582674
